Paper: PMC4724106
Source: Rummagene, which extracts columns of genes from supplementary tables. Genes are given as human symbols even where the study used another organism, and not in the table's order.

Column: 13104_2016_1848_MOESM2_ESM.docx-1-geneName
Genes (120): TOP1, DNAJB6, KDM5C, ZNF217, OGT, ABRAXAS2, HDLBP, CBX6, MARCKSL1, ENTPD6, PER2, PRDM1, SKIDA1, LIMD2, WTAP, MNT, RAB5C, EXOC5, PLOD2, NEMP1, CDV3, YOD1, SAMD4A, AVL9, TAOK1, ZNF654, RNF145, RNF11, KLHL15, SESN1, GBA2, ZXDA, STC2, CPEB2, HNRNPD, DYRK1A, SMAGP, CNOT6, MIDN, ATAD2B, GUCD1, DNAJB12, CFL2, SCAMP1, LMBR1L, KMT5C, CCNI, CHIC1, ATG4A, BCL2L2, RASA1, ARID2, CREBZF, SYNCRIP, LARP4B, HNF1B, CLCN3, CITED4, ARK2C, MXI1, ZBTB34, SLC19A2, PHF23, THRB, SLC39A10, ZNF697, APPL2, SNN, RALA, SSH2, PDCD10, NFXL1, TMEM161B, DLGAP4, KCTD21, ZXDB, ZBTB44, PURA, TCERG1, ATP5MC3, DLL1, NRARP, CDKN1B, GIT1, SP1, NEK4, RAP2C, RNF2, ATP6V0A2, EFNB2, AREL1, ARID5B, S1PR1, PPP4R3A, AP3M1, RBM27, AFF4, POGZ, RAP1B, KPNA4, KLF6, USF3, RNF138, TMEM9, MIX23, MBOAT1, IL1R1, SCML2, LYPLA2, CCT3, FOXJ3, IGF2BP1, RAB5B, H2AX, BCL2L11, DCBLD2, MAGI1, NET1, INSIG1, FZD5

Column: 13104_2016_1848_MOESM2_ESM.docx-2-Target_gene
Genes (10): N4BP1, SEZ6L, NTRK2, SLC12A5, WIPI2, WNT1, RIMBP2, JADE2, SOX12, CASZ1
